Paper: PMC10552358
Gene lists read by software from the paper's tables and supplementary files (Rummagene). Names were converted to human gene symbols, whatever the organism studied; row order is not kept.

Column: 12935_2023_3056_MOESM1_ESM.docx-0-gene
Caption: their impact on response/resistance to ICIs in NSCLC and other solid tumors (Additional file **1**)  Additional file 1: Figure S1. The flowchart of this study. The flowchart outlines the primary objective of the selected cohorts and the analytical procedure. Figure S2. Comparison of clinical characters among Nrf2-activating mutations, Nrf2-inactivating mutations, unknown NFE2L2 mutations and WT groups in the OrigiMed cohort. (A) The proportion of Nrf2-activating mutations, Nrf2-inactivating mutations and unknown NFE2L2 mutations. Distribution of tumor stage (B), metastasis status (C), sex (D) and treatment methods (E) among Nrf2-activating mutations, Nrf2-inactivating mutations, unknown NFE2L2 mutations and WT groups. (F) The correlation between the frequency of NFE2L2 mutation and objective response rates to ICIs stratified by cancer type. WT: wild type. Figure S3. Summary of NFE2L2 mutations, Nrf2-activating mutations and clinical characters in the MSK MetTropism cohort. (A) OncoPrint plot showing NFE2L2 MU across pan-cancers. (B) The proportion of Nrf2-activating mutations, Nrf2-inactivating mutations and unknown NFE2L2 mutations. (C) The correlation between the frequency of NFE2L2 mutation and median tumor mutation burden stratified by cancer types. Comparison of TMB (D), mutation count (E), MSI score (F), FGA (G) and metastasis status (H) among Nrf2-activating mutations, Nrf2-inactivating mutations, unknown NFE2L2 mutations and WT groups. (I) The correlation between the frequency of NFE2L2 mutation and objective response rates to ICIs stratified by cancer type. (J) Kaplan–Meier survival curves of OS between NFE2L2 MU and NFE2L2 WT groups. (L) Association of NFE2L2 mutation with OS stratified by cancer type. (M) Association of Nrf2-inactivating MU with OS stratified by cancer type. Figure S4. Summary of NFE2L2 mutations and survival outcomes in TCGA cohort and patients with NSCLC. (A) Association of NFE2L2 mutation with OS stratified by cancer type. (B) Kaplan–Meier survival curves of OS between NFE2L2 MU and NFE2L2 WT patients with NSCLC in TCGA cohort. (C) The multivariate Cox regression analysis for OS in patients with LUSC. Figure S5. (A) Meta-analysis for each cancer and melanoma to summarize association of NFE2L2 mutation with OS after ICIs treatment. Kaplan–Meier survival curves of OS between NFE2L2 MU and NFE2L2 WT NSCLC groups from the MSK1661 (B, n = 908), OAK (C, n = 324) and POPLAR (D, n = 105) cohorts. (E) Comparison of TMB between NFE2L2 MU and NFE2L2 WT NSCLC groups from the MSK1661, and POPLAR cohorts. (F) Kaplan–Meier survival curves of OS between HTMB and LTMB groups from the MSK1661, OAK and POPLAR cohorts. HTMB: high tumor mutation burden, L TMB: Low tumor mutation burden. (G) Kaplan–Meier survival curves of OS among HTMB NFE2L2 MU, HTMB NFE2L2 WT, LTMB NFE2L2 MU and LTMB NFE2L2 WT patients with NSCLC from the MSK1661, OAK and POPLAR cohorts. OS: overall survival; MU: mutation; WT: wild type. Figure S6. Several immune chec [...]
Genes (13): STK11, CD274, NFE2L2, CCND3, SDHA, PTPRD, TRRAP, KEAP1, JAK2, IFNGR1, SPTA1, EPHA3, CDK6
